Paper: PMC5505202
Gene lists read by software from the paper's tables and supplementary files (Rummagene). Names were converted to human gene symbols, whatever the organism studied; row order is not kept.

Column: jc.2017-00332.st1.xls-Sheet1-Unnamed_2
Genes (12): ATF7IP2 ATP2A3 ATXN1 CT45A5 DYSF FRMPD1 GRIPAP1 NACAD OR51F1 PPP4R3A TREX2 TTN
